Paper: PMC6321472
Gene lists read by software from the paper's tables and supplementary files (Rummagene). Names were converted to human gene symbols, whatever the organism studied; row order is not kept.

Column: pharmaceutics-10-00227.nxml--Run
Caption: The influence of formulation parameters was studied using 3151 full factorial design, **Table 1**  Composition and characterization of fluconazole polyelectrolyte complex based vaginal inserts prepared according 3151 full factorial designAnion Type X1F1F2F3F4F5F6F7F8F9F10F11F12F13F14F15
Genes (10): F8, F5, F3, F10, F11, F7, F12, F2, F9, ATP5PF
